Paper: PMC546232
Source: Rummagene, which extracts columns of genes from supplementary tables. Genes are given as human symbols even where the study used another organism, and not in the table's order.

Column: 1476-4598-4-5.nxml--Gene_Symbol
Caption: Focusing on chromosome **2**  Genes in amplicons of chromosome 2, 8 and 20Gene symbolFKBP1ACSNK2A1PTPNS1PTPRAAVPCENPBCDC25BRASSF2PCNACHGBBMP2JAG1FLJ22324ADFCRNTHBDPCK1VSX1ID1BCL2L1BARD1XRCC5IGFBP2IGFBP5IFI75SP140ARPC2VIL1CYP27A1PRKAG3STK16TUBA1DNAJB2PTPRNPDE6DINHAPAX3CUL3SCYA20HDAC4PPP1R7RNPEPL1PSMB3FZD6ATP6CTIEGp53R2ANGPT1EIF3S6EIF3S3EXT1ENPP2ZHX1-ANXA13KIAA0196MYCTGNDRG1MGC4737PTK3LY6ECYP11B1TSTA3EEF1DNFKBIL2LOC51160RECQL4
Genes (26): SELENOK, GGT1, HILPDA, MCM3, CELSR3, BCL2L1, POR, IGFBP2, VHL, PSMB3, GNAS, CD63, CYP2A7, SERPINB2, THRSP, FOXK2, NDUFB7, DNM1L, ID3, SUPT6H, SLC43A1, XRCC5, GTF2I, UQCR11, FKBP1A, SORBS2

Column: 1476-4598-4-5.nxml--Unnamed_2
Genes (60): ANGPT1, TUBA4A, RNPEPL1, PAX3, CENPB, PDE6D, CYP27A1, ANXA13, WASHC5, SIRPA, VSX1, KLF10, JAG1, SP110, PSMB3, RECQL4, INHA, IGFBP2, LY6E, CDC25B, PCK1, CYP11B1, EIF3H, STK16, BCL2L1, PRKAG3, DNAJB2, TONSL, BARD1, CUL3, HDAC4, MYC, ID1, PPP1R7, DDR1, THBD, CHGB, ZHX1, PTPRN, IGFBP5, PCNA, NDRG1, RASSF2, EEF1D, SP140, PTPRA, ENPP2, CSNK2A1, EXT1, GFUS, ARPC2, TG, XRCC5, CCL20, VIL1, BMP2, FZD6, EIF3E, AVP, FKBP1A
